Paper: PMC8548828
Source: Rummagene, which extracts columns of genes from supplementary tables. Genes are given as human symbols even where the study used another organism, and not in the table's order.

Column: Data_Sheet_9.XLSX-IPS-gene_weight-GENE
Caption: were used to explore whether there were differences in immune infiltration in different groups (**Supplementary File 9**)  Click here for additional data file
Genes (160): ACAP1 ADRM1 AHSA1 AIM2 APOL3 ARHGAP10 ATM ATP10D B2M BIRC3 BRIP1 C1GALT1C1 C3AR1 CASP3 CASQ1 CAVIN2 CCL20 CCL3L1 CCL4 CCL5 CCNB1 CCR2 CCR5 CCR7 CCT6B CD14 CD160 CD2 CD27 CD274 CD300E CD37 CD3D CD3E CD3G CD55 CD69 CD72 CD86 CD8A CETN3 CFLAR CLEC5A CMKLR1 CSE1L CTLA4 CXCR4 DAPP1 DARS1 DOCK9 DUSP2 ESCO2 ETS1 EXO1 EXOC6 EXOSC9 EZH2 FCGR2A FCGR2B FCGR3A FCRL6 FERMT3 FLT3LG FOXP3 GDE1 GEMIN6 GNLY GPSM3 GPT2 GZMA GZMH GZMK GZMM HAPLN3 HAVCR2 HLA-A HLA-B HLA-C HLA-DMB HLA-DPA1 HLA-DPB1 HLA-E HLA-F IARS1 ICOS IDO1 IFI16 IL18BP IL2RB IL34 IL4R ITGA4 ITGAL ITGAM KIF11 KNTC1 L1CAM LAG3 LCK LIME1 LIPA LRP1 LRRC42 LTK MARCO MMP12 MNDA MPZL1 MRC1 MS4A6A NCOA4 NEFL NFKBIA NKG7 NUF2 PARVG PDCD1 PDCD1LG2 PDGFRL PELO PIK3IP1 PLEK PRC1 PRSS23 PSAP PSAT1 PTGER2 PTGES2 PTGIR PTGS1 PTRH2 REPS1 RGS1 RTKN2 S100A8 S100A9 SAMSN1 SCG2 SELL SETD7 SIGLEC14 SIGLEC6 SIK1 ST8SIA4 STAB1 TAL1 TAP1 TAP2 TFEC TIGIT TIMM13 TIPIN TPK1 TRAT1 TRIB2 UQCRB USP9Y WIPF1 ZAP70 ZCRB1

Column: Data_Sheet_9.XLSX-IPS-gene_weight-NAME
Caption: were used to explore whether there were differences in immune infiltration in different groups (**Supplementary File 9**)  Click here for additional data file
Genes (19): B2M CD27 CD274 CTLA4 HAVCR2 HLA-A HLA-B HLA-C HLA-DPA1 HLA-DPB1 HLA-E HLA-F ICOS IDO1 LAG3 PDCD1LG2 TAP1 TAP2 TIGIT

Column: Data_Sheet_3.XLS-uniCox-id
Caption: analysis, and a predictive model composed of 7 genes was obtained (Figure 3E and **Supplementary File 3**)  Click here for additional data file
Genes (20): ALDOA ALDOB ALDOC BGN CAV1 ENO1 ENO2 FOS GAPDH GPI HK1 HMOX1 LDHA PDK1 PFKL PFKP PGK1 PYGM SDC4 TPI1

Column: Data_Sheet_3.XLS-lassoOut-ALDOB
Caption: analysis, and a predictive model composed of 7 genes was obtained (Figure 3E and **Supplementary File 3**)  Click here for additional data file
Genes (12): ALDOA BGN ENO2 FOS GPI HK1 HMOX1 PFKL PFKP PGK1 PYGM SDC4

Column: Data_Sheet_3.XLS-multiCox-id
Caption: analysis, and a predictive model composed of 7 genes was obtained (Figure 3E and **Supplementary File 3**)  Click here for additional data file
Genes (7): ALDOB BGN ENO2 GPI HMOX1 PGK1 PYGM

Column: Data_Sheet_4.xls-TCGA-hypoxia-PROBE
Caption: status of tumor in the high risk group (Figure 4B; Supplementary Figure 1 and **Supplementary File 4**)  Click here for additional data file
Genes (197): ACKR3 ADM ADORA2B AK4 AKAP12 ALDOA ALDOB ALDOC AMPD3 ANGPTL4 ANKZF1 ANXA2 ATF3 ATP7A B3GALT6 B4GALNT2 BCAN BCL2 BGN BHLHE40 BNIP3L BRS3 BTG1 CA12 CASP6 CAV1 CAVIN1 CAVIN3 CCNG2 CDKN1A CDKN1B CDKN1C CHST2 CHST3 CITED2 COL5A1 CP CSRP2 CXCR4 DCN DDIT3 DDIT4 DPYSL4 DTNA DUSP1 EDN2 EFNA1 EFNA3 EGFR ENO1 ENO2 ENO3 ERO1A ERRFI1 ETS1 EXT1 F3 FAM162A FBP1 FOS FOSL2 FOXO3 GAA GALK1 GAPDH GAPDHS GBE1 GCK GCNT2 GLRX GPC1 GPC3 GPC4 GPI GRHPR GYS1 HACL2 HAS1 HDLBP HEXA HK1 HK2 HMOX1 HOXB9 HS3ST1 HSPA5 IDS IER3 IGFBP1 IGFBP3 IL6 INHA IRS2 ISG20 JMJD6 JUN KDELR3 KDM3A KIF5A KLF6 KLF7 KLHL24 LALBA LARGE1 LDHA LDHC LOX LXN MAFF MAP3K1 MIF MT1E MT2A MXI1 MYH9 NAGK NCAN NDRG1 NDST1 NDST2 NEDD4L NFIL3 NOCT NR3C1 P4HA1 P4HA2 PAM PCK1 PDGFB PDK1 PDK3 PFKFB3 PFKL PFKP PGAM2 PGF PGK1 PGM1 PGM2 PHKG1 PIM1 PKLR PKP1 PLAC8 PLAUR PLIN2 PNRC1 PPARGC1A PPFIA4 PPP1R15A PPP1R3C PRDX5 PRKCA PYGM RBPJ RORA RRAGD S100A4 SAP30 SCARB1 SDC2 SDC3 SDC4 SELENBP1 SERPINE1 SIAH2 SLC25A1 SLC2A1 SLC2A3 SLC2A5 SLC37A4 SLC6A6 SRPX STBD1 STC1 STC2 SULT2B1 TES TGFB3 TGFBI TGM2 TIPARP TKTL1 TMEM45A TNFAIP3 TPBG TPD52 TPI1 TPST2 UGP2 VEGFA VHL VLDLR WSB1 XPNPEP1 ZFP36 ZNF292

Column: Data_Sheet_4.xls-GSE116918-hypoxia-SYMBOL
Caption: status of tumor in the high risk group (Figure 4B; Supplementary Figure 1 and **Supplementary File 4**)  Click here for additional data file
Genes (185): ACKR3 ADM ADORA2B AK4 AKAP12 ALDOA ALDOB ALDOC AMPD3 ANGPTL4 ANKZF1 ANXA2 ATF3 ATP7A B3GALT6 B4GALNT2 BCAN BCL2 BGN BHLHE40 BNIP3L BRS3 BTG1 CA12 CASP6 CAV1 CCNG2 CDKN1A CDKN1B CDKN1C CHST2 CHST3 CITED2 COL5A1 CP CSRP2 CXCR4 DCN DDIT3 DDIT4 DPYSL4 DTNA DUSP1 EFNA1 EFNA3 EGFR ENO1 ENO2 ENO3 ERRFI1 ETS1 EXT1 F3 FAM162A FBP1 FOS FOSL2 FOXO3 GAA GALK1 GAPDH GBE1 GCNT2 GLRX GPC1 GPC3 GPC4 GPI GRHPR GYS1 HACL2 HAS1 HDLBP HEXA HK1 HK2 HMOX1 HOXB9 HS3ST1 HSPA5 IDS IER3 IGFBP1 IGFBP3 IL6 INHA IRS2 ISG20 JMJD6 JUN KDELR3 KDM3A KIF5A KLF6 KLF7 KLHL24 LALBA LDHA LDHC LOX LXN MAFF MAP3K1 MIF MT1E MT2A MXI1 MYH9 NAGK NDRG1 NDST1 NEDD4L NFIL3 NR3C1 P4HA1 P4HA2 PAM PCK1 PDGFB PDK1 PDK3 PFKFB3 PFKL PFKP PGF PGK1 PGM1 PGM2 PHKG1 PIM1 PKLR PKP1 PLAC8 PLAUR PLIN2 PNRC1 PPARGC1A PPFIA4 PPP1R15A PPP1R3C PRDX5 PRKCA PYGM RBPJ RORA RRAGD S100A4 SAP30 SCARB1 SDC2 SDC3 SDC4 SELENBP1 SERPINE1 SIAH2 SLC25A1 SLC2A1 SLC2A3 SLC2A5 SLC37A4 SLC6A6 SRPX STC1 STC2 SULT2B1 TES TGFB3 TGFBI TGM2 TIPARP TKTL1 TMEM45A TNFAIP3 TPBG TPD52 TPI1 TPST2 UGP2 VEGFA VHL VLDLR WSB1 XPNPEP1 ZFP36 ZNF292

Column: Data_Sheet_4.xls-TCGA-doce-resis-SYMBOL
Caption: status of tumor in the high risk group (Figure 4B; Supplementary Figure 1 and **Supplementary File 4**)  Click here for additional data file
Genes (35): ANAPC7 ANGPTL2 APRT ATP5F1E CALR CFL1 CLPTM1L COX7C CTNNB1 DYNLL1 ENO1 FXR1 GAPDH GSTP1 HACD2 HSPA5 IFI6 MAD2L2 MRPL17 MRPS6 MX1 MYDGF NDUFS3 PDCD5 PPP1R14B RACK1 RPL38 RPN2 S100A10 SLC25A3 SQOR TUBA1B TUBB UFM1 ZKSCAN8

Column: Data_Sheet_4.xls-TCGA-radio-resis-SYMBOL
Caption: status of tumor in the high risk group (Figure 4B; Supplementary Figure 1 and **Supplementary File 4**)  Click here for additional data file
Genes (112): AARS1 ABCD3 ACVR1B ADGRG1 AHCYL1 AKR1C1 ARF4 ATP1A1 ATP5ME B2M BBLN BTN3A1 C2 CBLB CD24 CD44 CDH1 CFTR CHIT1 CITED1 CNOT1 COASY CRIPTO CSNK1D CTSA CUL4B CYB5B CYP2A13 DDB1 DDR1 DDX27 DHX15 DNAJC7 DRG1 DUSP3 EEF1A1 FCGRT FTH1 GAS6 GNAI2 GOLGA4 GPX2 GSE1 H3-3A HADH HIPK1 HMGN4 HRH1 IDH3G IMPA2 IVNS1ABP KDR LAGE3 LAMP1 LYRM1 MARCHF6 MC1R MGRN1 MPST MRFAP1L1 MRPL12 NDUFB5 NDUFS6 NELFA NFKB1 NUDC PCK1 PDHB PDXDC1 PHLDB1 PIP5K1B POLR2K PPID PPP2R5A PRKAG1 PRKCD PROM1 PYGB RAP1A RBL2 REG1B RERE RPL13 RPL36A RPL38 RPS13 RPS27 RRM1 RSRP1 SARS1 SEL1L3 SLC35A3 SLC75A1 SON SREK1 SUMO4 SURF1 TERF2IP TMEM115 TMEM63A TNRC6B TPR TRIM33 TRIM44 UBE4B USP10 USP4 VAMP7 WASHC2C WDR1 XRCC5 ZBED1

Column: Data_Sheet_4.xls-GSE116918-doce-resis-SYMBOL
Caption: status of tumor in the high risk group (Figure 4B; Supplementary Figure 1 and **Supplementary File 4**)  Click here for additional data file
Genes (30): ANAPC7 ANGPTL2 APRT CALR CFL1 CLPTM1L COX7C CTNNB1 DYNLL1 ENO1 FXR1 GAPDH GSTP1 HSPA5 IFI6 MAD2L2 MRPL17 MRPS6 MX1 NDUFS3 PDCD5 PPP1R14B RPL38 RPN2 S100A10 SLC25A3 TUBA1B TUBB UFM1 ZKSCAN8
